Paper: PMC11794613
Source: Rummagene, which extracts columns of genes from supplementary tables. Genes are given as human symbols even where the study used another organism, and not in the table's order.

Column: 41467_2024_55635_MOESM3_ESM.xlsx-SupplementaryData3-gene
Genes (368): ABITRAM ABLIM1 ABLIM3 ACD ACTR1A ACTR1B ADAMTS12 ADAMTS18 ADAMTS20 ADAMTS9 ADCY5 ADGRL2 AFAP1L1 AGBL2 AGRP AJUBA ALDH6A1 ALG3 ANKRD36 AP4S1 AREL1 ARHGAP22 ARHGAP28 ARHGAP32 ARHGEF7 ARID2 ARID3B ARMC2 ARMS2 ATAD2B ATF1 ATOH7 ATP6V0D1 BBOF1 BCAP29 BCAS3 BICD1 BMP8A BNIP2 BOD1 C14orf39 C14orf93 C16orf86 C1orf50 CAGE1 CAMK2N2 CARMIL2 CCBE1 CCDC30 CCDC38 CCDC88A CDC42BPA CDHR1 CELA3B CELF1 CENPT CENPW CEP104 CEP57L1 CFAP299 CFH CFHR2 CFHR3 CFHR4 CHD7 CHLSN CLK3 CLVS1 COBL COCH COG5 COL23A1 COL25A1 COL27A1 COL4A3 COL4A4 COLEC12 COX10 COX5B CPLX4 CREB3L4 CRTC2 CTCF CTNNAL1 CTNND2 CUBN CUX1 CYP1A1 CYP1B1 CYP2W1 DAAM1 DAPL1 DCAF5 DCDC1 DENND1A DENND4B DFFB DIP2B DLG5 DLST DNAJC24 DPEP2 DPEP3 DPF3 DTNB DUS2 DUS4L DYNC1I2 DYRK1B E2F4 ECE2 EDC3 EDC4 EFNB1 EIF2B5 EIF3E ELP1 ELP4 ENOX1 EPB41L4B ERP44 ESRP2 EXD2 EXOC6 EXT1 FAM178B FAM186A FAT1 FBL FCF1 FGD4 FHOD1 FKBP5 FLT1 FNBP4 FOXN4 FOXO3 FOXO6 FOXP1 FRMD4B FRRS1L GATAD2B GCNT3 GFOD2 GINM1 GLCCI1 GPER1 GPR146 GPR22 GRB10 GRM5 GTF2A2 HAT1 HAUS4 HBP1 HEATR1 HEATR5B HGS HOXC4 HS3ST3A1 HSD11B2 HSPG2 HTR1D HTRA1 HUS1 HYDIN IMMP1L INVS JARID2 JTB KATNA1 KBTBD4 KCTD19 KDM1A KDM5B KDR KLHL29 LACTBL1 LAMC1 LARS2 LATS1 LCAT LGALS8 LIF LIMA1 LIN52 LMAN1 LRIT2 LRP11 LRP2 LRPPRC LRRC36 LRRC47 LUZP1 LYN MACF1 MACROD2 MADD MAF MCC MEAK7 MECOM MEF2C MEPCE METAP1D METRNL MFSD2B MICOS10 MICOS10-NBL1 MOS MTCH2 MYH10 MYPN NBL1 NCF2 NCKAP5 NDEL1 NDUFS3 NFATC3 NHSL1 NMNAT2 NOX4 NPLOC4 NR1H3 NR2F2 NRN1L NTN4 NUCB2 NUP160 NUP210L NUP43 NUTF2 NYAP1 OCA2 ORMDL2 PARD6A PAX2 PAX6 PBLD PCMT1 PDE6G PIK3C2A PILRA PILRB PLA2G15 PLAG1 PLEKHA7 PLEKHG4 PLEKHM3 PPCS PPFIBP1 PPP1R16B PRKAR2B PRMT5 PROX2 PRR16 PRRX1 PRSS35 PSKH1 PSMB10 PSMC3 PTPRD RAB13 RAET1E RANBP10 RAPSN RARB RASGEF1C RAX RBM23 RCN1 RDH10 RDH5 RHBDD1 RIPOR1 RNF175 ROBO2 RORB RPGRIP1 RPL7 RPS13 RPS27 RPS6KL1 RREB1 RSPO1 RSPO2 RSPO3 RUNX1 SACM1L SCAF11 SEMA6D SEMA7A SESN1 SFRP2 SFXN2 SHH SHROOM2 SIPA1L3 SIX4 SIX6 SLC12A4 SLC16A1 SLC25A10 SLC25A12 SLC26A4 SLC29A4 SLC39A1 SLC39A13 SLC68A1 SLC6A20 SLC7A6 SLC7A6OS SLC9A5 SLIT1 SMG7 SNAP91 SNRPF SORL1 SOX5 SPACDR SPDYE3 SPI1 SSR1 STK39 STOX2 STRN STRN3 STX17 SUFU TANC1 TANC2 TEAD3 TEX46 TFAP2D TMEM131 TMEM161B TMEM245 TP53AIP1 TPM3 TPPP3 TRIM29 TRIM8 TRPM1 TSC22D2 TSC22D4 TSNAXIP1 TSPAN11 TTK TULP1 TYR UBL7 UBXN2A UMAD1 UTRN VAC14 VAX2 VWA5B2 WBP1L WDCP WDR72 WNT7B WWC1 YLPM1 YTHDC2 ZAP70 ZCWPW1 ZDHHC1 ZNF385D

Column: 41467_2024_55635_MOESM3_ESM.xlsx-SupplementaryData4-gene
Genes (62): ABITRAM ABLIM3 ACTR1B ADCY5 ALDH6A1 ALG3 ARHGAP28 ARHGAP32 ARHGEF7 BCAP29 BLOC1S1 CEP104 CFHR1 CTCF CTNNAL1 CYP1A1 DCDC1 DIP2B DUS2 ELOVL4 ELP1 ETNPPL FBL GINM1 GTF2A2 HAUS4 HSPG2 HTR1D IFNE KDR KLHL25 LAMC1 LATS1 LMAN1 MCUB MEPCE MLLT3 MYH10 NBL1 NMNAT2 NNAT NUCB2 NUP43 OAF PAX2 PILRA PRR16 RAET1G RANBP10 RAX RBM23 RDH5 SESN1 SLC16A1 SLC68A1 SOX5 STRN TANC2 TSPAN11 TTK VWA5B2 ZCWPW1

Column: 41467_2024_55635_MOESM3_ESM.xlsx-SupplementaryData5-gene
Genes (769): ABCA7 ABCD4 ABCF3 ABLIM3 ABRACL ACAD9 ACD ACP2 ACP4 ACTL7A ACTMAP ACTR1A ACVR1 ACYP1 ADAMTS1 ADAMTSL4 ADAP1 ADGRE2 ADGRL1 ADGRV1 AEBP2 AGRP AJUBA AKAP12 AKT2 ALG8 ALKBH2 ALKBH3 ALOXE3 ANGPTL2 ANKRD27 ANKRD46 ANKRD53 ANKUB1 ANP32E AP2M1 AP4B1 APLP2 AQP6 ARF1 ARFIP1 ARHGAP28 ARHGDIA ARHGEF37 ARHGEF7 ARID2 ARID3B ARMC12 ARMC2 ARMS2 AS3MT ASF1B ASIC1 ATL1 ATP11A ATP5F1A ATP5MK ATP6V0D1 ATP8A1 ATXN7L3B AZI2 BBOF1 BCAP29 BCAS4 BCKDHA BIN2 BLOC1S4 BMAL2 BMP10 BNIP2 BORCS6 BSCL2 BTBD17 BUD23 C10orf95 C11orf98 C12orf60 C14orf93 C19orf47 C1QB C1QC C1QTNF4 C1QTNF6 C1orf35 C20orf203 C22orf39 C2CD4B C5orf47 C9orf40 C9orf43 CA8 CA9 CACNB1 CALHM1 CALHM2 CAMK2N2 CAPZA1 CAPZB CARMIL2 CASTOR1 CBFB CCDC137 CCDC138 CCDC152 CCDC177 CCDC186 CCDC33 CCDC42 CCNB2 CCSAP CD164 CD276 CD300C CD300E CD300H CD300LD CD40 CD83 CDC42 CDC42BPA CDH22 CDH24 CEBPZ CEBPZOS CELA1 CENPT CEP57L1 CERS5 CERS6 CETN3 CFAP418 CFAP52 CHCHD4 CHD3 CHLSN CHRDL2 CHST12 CHTF18 CIMAP1B CIP2A CITED2 CKAP5 CLIC5 CLK3 CNN2 CNPY2 CNPY4 CNTN3 COL23A1 COMMD2 COPS7A COQ8A COX14 COX19 COX8C CPB2 CREB3 CRYZ CS CSKMT CSNK1A1 CSRNP2 CSTPP1 CTC1 CTCF CTRL CUEDC2 CUX1 CYP17A1 CYP1A1 CYP1A2 CYTH4 DAAM1 DACT1 DAD1 DAO DAZAP2 DCAF5 DCDC1 DCLRE1B DDX10 DDX28 DDX50 DENND1A DENND4B DGKA DIP2B DIPK1C DLD DLG5 DLGAP2 DLL3 DLST DMAC2 DMRT2 DNAAF1 DNAI2 DNAJB9 DNAJC15 DNAJC24 DNAJC30 DNAL1 DNM1L DOK1 DPEP2 DPF3 DR1 DTNBP1 DVL3 DZIP3 ECE1 ECT2L EDC4 EDN2 EEIG2 EID2 EID2B EIF2A EIF2B2 EIF2B5 EIF3E EIF3K EIF4A1 EIF4G1 ELMO3 ELOVL3 ELP4 EMC2 EML2 ENPP2 ENTPD5 ENY2 EPN3 EPO EPSTI1 ERC1 EREG ERH ERICH1 ERICH4 ESYT1 EXD2 EXOSC7 EXPH5 EXT1 EZH1 FA2H FAM107B FAM162A FAM169A FAM180B FAM186A FAM219B FAM222A FAM228B FAM90A22 FBRS FBXL15 FBXO24 FER FGA FGF20 FGF8 FHDC1 FIGNL1 FIS1 FKBP5 FOXA2 FOXB1 FOXJ3 FOXN4 FOXO3 FOXP1 FRRS1L FXR2 FYCO1 GABRG1 GALR1 GATAD2A GATAD2B GATD1 GBF1 GDF11 GDPD3 GFM2 GFOD2 GHRH GIGYF1 GIMAP8 GINM1 GLG1 GLOD4 GMFG GNG3 GPD1 GPR108 GPR137B GPR146 GRB10 GRIK4 GRPEL2 GSTA2 GTF2E2 GTF2I GTF2IRD1 GTF2IRD2B H2AC19 H3C15 HACD2 HAUS1 HAUS4 HAUS8 HAX1 HBP1 HDGFL1 HEATR1 HENMT1 HERC4 HES7 HGS HIF1AN HIPK1 HIRA HNRNPLL HPS3 HPS6 HS3ST3B1 HSD17B6 HSDL1 HTR1D IDI1 IDI2 IFNA17 IGFBP5 IGFL3 IGFL4 IGFLR1 IGHMBP2 IL36G IL4R ILF2 IMMP1L INA INO80B INPP5B INTS3 IQGAP1 IRS1 ISCA2 ISCU ITGAX ITIH1 JARID2 JTB KATNA1 KBTBD4 KCNJ12 KCTD19 KDM4C KIF11 KRABD2 KRABD3 KRT3 KRT76 KYAT1 LAMA2 LATS1 LCAT LDB1 LETMD1 LGALS8 LHX2 LIMA1 LIMK2 LMAN1L LMF2 LRCH4 LRRC36 LRRC41 LRRC8A LRRFIP2 LTBP2 LUZP1 LYSMD3 M1AP MADD MAF MAFK MAGI3 MANBAL MAP1LC3BP1 MAP3K10 MAP4K1 MAPK9 MATCAP1 MBL2 MBLAC2 MCUR1 MED29 MED30 MEPCE METAP2 MFAP4 MICAL1 MICALL1 MICALL2 MICOS10 MICOS10-NBL1 MIOS MIPOL1 MIX23 MLH3 MLKL MLLT3 MMADHC MND1 MOGAT3 MOSPD3 MRC2 MRM3 MRPL17 MRPL21 MRPL55 MRPS12 MRPS18A MS4A6E MSLN MTCH2 MTFP1 MTG2 MTIF2 MTMR10 MUC17 MUC2 MUC3A MYCBPAP MYH10 MYL12BP2 MYO9A MYO9B NAA38 NASP NAV2 NAXD NBL1 NCAPH2 NCCRP1 NCF1 NCKAP5L NCOA5 NCR3LG1 NDUFA5 NDUFAF7 NDUFB8 NDUFS5 NEK4 NEK6 NEK9 NFATC3 NGRN NHERF1 NME1 NME1-NME2 NMNAT2 NMRK1 NOB1 NOL3 NPC2 NPIPA1 NPIPB15 NPL NPM3 NR1H3 NR2E1 NRN1L NSA2 NT5C2 NTSR1 NUDCD1 NUDT3 NUMB NUP160 NUP43 NUTF2 OAF OIT3 OR52L1 ORMDL2 OSR1 OSTF1 OSTM1 OXLD1 PA2G4 PABPC1 PABPC4 PACRG PAF1 PAK4 PAM PARD6A PARL PARM1 PARP1 PBOV1 PCGF6 PCMT1 PCOLCE PCYOX1L PDCD11 PDCL3 PDE6G PDLIM1 PDLIM2 PDP2 PDSS2 PDZD7 PER1 PFAS PGF PHF21A PIGN PIK3CG PIK3R5 PILRA PITX3 PKD2L1 PLD3 PLEKHG4 PLOD3 PLRG1 PML PMS2 PNN PNPLA8 POLE3 POLR3G POM121L2 POP7 PPFIBP1 PPIH PPIL4 PPIL6 PPP4R3B PPRC1 PRAME PRIM1 PRKAR2B PRKCE PRKN PRTG PSEN1 PSEN2 PSKH1 PSMB10 PSMB11 PSMB7 PSMC1 PSMC4 PSMD2 PTGR2 PTK2B PTPN22 PYM1 QPRT QSER1 RAB13 RAB4B RACK1 RAD52 RAMP2 RANBP10 RANBP2 RAPSN RASL10B RBBP4 RBM23 RBM25 RBM39 RELCH REM2 RETNLB RFC2 RGS9BP RIPOR1 RIT2 RMDN2 RNF169 RNF182 RNF212B RNF223 RPA3 RPEL1 RPL31 RPL34 RPL41 RPS13 RPS14 RPS26 RPS6 RPS6KL1 RPUSD1 RRAGC RRP12 RSBN1 RSPH9 RTN1 RTN4 S100A2 S100P SALL1 SAMD4B SARNP SART3 SC5D SCGB1D1 SCGB3A2 SCN9A SEC31B SELPLG SESN1 SF3B6 SFRP2 SFXN2 SFXN3 SHBG SIPA1L3 SIRT1 SIRT4 SLC12A4 SLC16A1 SLC16A5 SLC26A1 SLC39A13 SLC39A9 SLC52A3 SLC68A1 SLC7A8 SLC9A5 SLIT1 SMAGP SMIM47 SMPD2 SNRPA SNUPN SNX3 SORL1 SORT1 SOX2 SOX6 SP3 SPATS2 SPC25 SPCS2 SPI1 SPN SQOR SRBD1 SSH1 SSTR3 SSTR5 ST7L ST8SIA6 STK39 STOML1 STRA6 STX8 STXBP3 SUFU SULT6B1 SUN1 SYT6 TACO1 TAF13 TAF2 TAF6 TAFA3 TBC1D10A TBC1D32 TBCC TDRD1 THAP11 THAP5 TIGD4 TIMM22 TLCD5 TLN1 TMED10 TMEM154 TMEM158 TMEM161B TMEM167B TMEM184A TMEM245 TMEM43 TMEM74 TMT1A TNFRSF10B TP53TG3 TPM3 TPPP3 TRAPPC6B TRAT1 TRDMT1 TRIM31 TRIM33 TRIM35 TRIM72 TRIP10 TSLIG1 TSNAXIP1 TUBG2 TUBGCP3 TYMP TYW3 UBL7 UFSP1 UGDH ULBP1 ULBP3 ULK3 UMAD1 UNG UPP2 UQCRH USP44 VGF VPS35L VRTN WASHC2C WBP1 WBP11 WBP1L WDR19 WDR37 WDR87 WFDC8 WFDC9 WNT16 WNT2B WNT4 WRAP53 WT1 XCR1 XIRP1 XPC XRRA1 YIF1B YLPM1 ZC2HC1C ZC3H10 ZCWPW1 ZCWPW2 ZDHHC1 ZDHHC11B ZDHHC3 ZFAND2A ZKSCAN3 ZNF197 ZNF3 ZNF398 ZNF407 ZNF410 ZNF425 ZNF519 ZNF660 ZNF780A ZNF780B ZNF892 ZNHIT1

Column: 41467_2024_55635_MOESM3_ESM.xlsx-SupplementaryData6-gene
Genes (1014): ABCA7 ABCD4 ABCF3 ABITRAM ABLIM1 ABLIM3 ABRACL ACAD9 ACD ACP2 ACP4 ACTL7A ACTMAP ACTR1A ACTR1B ACVR1 ACYP1 ADAMTS1 ADAMTS12 ADAMTS18 ADAMTS20 ADAMTS9 ADAMTSL4 ADAP1 ADCY5 ADGRE2 ADGRL1 ADGRL2 ADGRV1 AEBP2 AFAP1L1 AGBL2 AGRP AJUBA AKAP12 AKT2 ALDH6A1 ALG3 ALG8 ALKBH2 ALKBH3 ALOXE3 ANGPTL2 ANKRD27 ANKRD36 ANKRD46 ANKRD53 ANKUB1 ANP32E AP2M1 AP4B1 AP4S1 APLP2 AQP6 AREL1 ARF1 ARFIP1 ARHGAP22 ARHGAP28 ARHGAP32 ARHGDIA ARHGEF37 ARHGEF7 ARID2 ARID3B ARMC12 ARMC2 ARMS2 AS3MT ASF1B ASIC1 ATAD2B ATF1 ATL1 ATOH7 ATP11A ATP5F1A ATP5MK ATP6V0D1 ATP8A1 ATXN7L3B AZI2 BBOF1 BCAP29 BCAS3 BCAS4 BCKDHA BICD1 BIN2 BLOC1S1 BLOC1S4 BMAL2 BMP10 BMP8A BNIP2 BOD1 BORCS6 BSCL2 BTBD17 BUD23 C10orf95 C11orf98 C12orf60 C14orf39 C14orf93 C16orf86 C19orf47 C1QB C1QC C1QTNF4 C1QTNF6 C1orf35 C1orf50 C20orf203 C22orf39 C2CD4B C5orf47 C9orf40 C9orf43 CA8 CA9 CACNB1 CAGE1 CALHM1 CALHM2 CAMK2N2 CAPZA1 CAPZB CARMIL2 CASTOR1 CBFB CCBE1 CCDC137 CCDC138 CCDC152 CCDC177 CCDC186 CCDC30 CCDC33 CCDC38 CCDC42 CCDC88A CCNB2 CCSAP CD164 CD276 CD300C CD300E CD300H CD300LD CD40 CD83 CDC42 CDC42BPA CDH22 CDH24 CDHR1 CEBPZ CEBPZOS CELA1 CELA3B CELF1 CENPT CENPW CEP104 CEP57L1 CERS5 CERS6 CETN3 CFAP299 CFAP418 CFAP52 CFH CFHR1 CFHR2 CFHR3 CFHR4 CHCHD4 CHD3 CHD7 CHLSN CHRDL2 CHST12 CHTF18 CIMAP1B CIP2A CITED2 CKAP5 CLIC5 CLK3 CLVS1 CNN2 CNPY2 CNPY4 CNTN3 COBL COCH COG5 COL23A1 COL25A1 COL27A1 COL4A3 COL4A4 COLEC12 COMMD2 COPS7A COQ8A COX10 COX14 COX19 COX5B COX8C CPB2 CPLX4 CREB3 CREB3L4 CRTC2 CRYZ CS CSKMT CSNK1A1 CSRNP2 CSTPP1 CTC1 CTCF CTNNAL1 CTNND2 CTRL CUBN CUEDC2 CUX1 CYP17A1 CYP1A1 CYP1A2 CYP1B1 CYP2W1 CYTH4 DAAM1 DACT1 DAD1 DAO DAPL1 DAZAP2 DCAF5 DCDC1 DCLRE1B DDX10 DDX28 DDX50 DENND1A DENND4B DFFB DGKA DIP2B DIPK1C DLD DLG5 DLGAP2 DLL3 DLST DMAC2 DMRT2 DNAAF1 DNAI2 DNAJB9 DNAJC15 DNAJC24 DNAJC30 DNAL1 DNM1L DOK1 DPEP2 DPEP3 DPF3 DR1 DTNB DTNBP1 DUS2 DUS4L DVL3 DYNC1I2 DYRK1B DZIP3 E2F4 ECE1 ECE2 ECT2L EDC3 EDC4 EDN2 EEIG2 EFNB1 EID2 EID2B EIF2A EIF2B2 EIF2B5 EIF3E EIF3K EIF4A1 EIF4G1 ELMO3 ELOVL3 ELOVL4 ELP1 ELP4 EMC2 EML2 ENOX1 ENPP2 ENTPD5 ENY2 EPB41L4B EPN3 EPO EPSTI1 ERC1 EREG ERH ERICH1 ERICH4 ERP44 ESRP2 ESYT1 EXD2 EXOC6 EXOSC7 EXPH5 EXT1 EZH1 FA2H FAM107B FAM162A FAM169A FAM178B FAM180B FAM186A FAM219B FAM222A FAM228B FAM90A22 FAT1 FBL FBRS FBXL15 FBXO24 FCF1 FER FGA FGD4 FGF20 FGF8 FHDC1 FHOD1 FIGNL1 FIS1 FKBP5 FLT1 FNBP4 FOXA2 FOXB1 FOXJ3 FOXN4 FOXO3 FOXO6 FOXP1 FRMD4B FRRS1L FXR2 FYCO1 GABRG1 GALR1 GATAD2A GATAD2B GATD1 GBF1 GCNT3 GDF11 GDPD3 GFM2 GFOD2 GHRH GIGYF1 GIMAP8 GINM1 GLCCI1 GLG1 GLOD4 GMFG GNG3 GPD1 GPER1 GPR108 GPR137B GPR146 GPR22 GRB10 GRIK4 GRM5 GRPEL2 GSTA2 GTF2A2 GTF2E2 GTF2I GTF2IRD1 GTF2IRD2B H2AC19 H3C15 HACD2 HAT1 HAUS1 HAUS4 HAUS8 HAX1 HBP1 HDGFL1 HEATR1 HEATR5B HENMT1 HERC4 HES7 HGS HIF1AN HIPK1 HIRA HNRNPLL HOXC4 HPS3 HPS6 HS3ST3A1 HS3ST3B1 HSD11B2 HSD17B6 HSDL1 HSPG2 HTR1D HTRA1 HUS1 HYDIN IDI1 IDI2 IFNA17 IFNE IGFBP5 IGFL3 IGFL4 IGFLR1 IGHMBP2 IL36G IL4R ILF2 IMMP1L INA INO80B INPP5B INTS3 INVS IQGAP1 IRS1 ISCA2 ISCU ITGAX ITIH1 JARID2 JTB KATNA1 KBTBD4 KCNJ12 KCTD19 KDM1A KDM4C KDM5B KDR KIF11 KLHL25 KLHL29 KRABD2 KRABD3 KRT3 KRT76 KYAT1 LACTBL1 LAMA2 LAMC1 LARS2 LATS1 LCAT LDB1 LETMD1 LGALS8 LHX2 LIF LIMA1 LIMK2 LIN52 LMAN1 LMAN1L LMF2 LRCH4 LRIT2 LRP11 LRP2 LRPPRC LRRC36 LRRC41 LRRC47 LRRC8A LRRFIP2 LTBP2 LUZP1 LYN LYSMD3 M1AP MACF1 MACROD2 MADD MAF MAFK MAGI3 MANBAL MAP1LC3BP1 MAP3K10 MAP4K1 MAPK9 MATCAP1 MBL2 MBLAC2 MCC MCUR1 MEAK7 MECOM MED29 MED30 MEF2C MEPCE METAP1D METAP2 METRNL MFAP4 MFSD2B MICAL1 MICALL1 MICALL2 MICOS10 MICOS10-NBL1 MIOS MIPOL1 MIX23 MLH3 MLKL MLLT3 MMADHC MND1 MOGAT3 MOS MOSPD3 MRC2 MRM3 MRPL17 MRPL21 MRPL55 MRPS12 MRPS18A MS4A6E MSLN MTCH2 MTFP1 MTG2 MTIF2 MTMR10 MUC17 MUC2 MUC3A MYCBPAP MYH10 MYL12BP2 MYO9A MYO9B MYPN NAA38 NASP NAV2 NAXD NBL1 NCAPH2 NCCRP1 NCF1 NCF2 NCKAP5 NCKAP5L NCOA5 NCR3LG1 NDEL1 NDUFA5 NDUFAF7 NDUFB8 NDUFS3 NDUFS5 NEK4 NEK6 NEK9 NFATC3 NGRN NHERF1 NHSL1 NME1 NME1-NME2 NMNAT2 NMRK1 NNAT NOB1 NOL3 NOX4 NPC2 NPIPA1 NPIPB15 NPL NPLOC4 NPM3 NR1H3 NR2E1 NR2F2 NRN1L NSA2 NT5C2 NTN4 NTSR1 NUCB2 NUDCD1 NUDT3 NUMB NUP160 NUP210L NUP43 NUTF2 NYAP1 OAF OCA2 OIT3 OR52L1 ORMDL2 OSR1 OSTF1 OSTM1 OXLD1 PA2G4 PABPC1 PABPC4 PACRG PAF1 PAK4 PAM PARD6A PARL PARM1 PARP1 PAX2 PAX6 PBLD PBOV1 PCGF6 PCMT1 PCOLCE PCYOX1L PDCD11 PDCL3 PDE6G PDLIM1 PDLIM2 PDP2 PDSS2 PDZD7 PER1 PFAS PGF PHF21A PIGN PIK3C2A PIK3CG PIK3R5 PILRA PILRB PITX3 PKD2L1 PLA2G15 PLAG1 PLD3 PLEKHA7 PLEKHG4 PLEKHM3 PLOD3 PLRG1 PML PMS2 PNN PNPLA8 POLE3 POLR3G POM121L2 POP7 PPCS PPFIBP1 PPIH PPIL4 PPIL6 PPP1R16B PPP4R3B PPRC1 PRAME PRIM1 PRKAR2B PRKCE PRKN PRMT5 PROX2 PRR16 PRRX1 PRSS35 PRTG PSEN1 PSEN2 PSKH1 PSMB10 PSMB11 PSMB7 PSMC1 PSMC3 PSMC4 PSMD2 PTGR2 PTK2B PTPN22 PTPRD PYM1 QPRT QSER1 RAB13 RAB4B RACK1 RAD52 RAET1E RAMP2 RANBP10 RANBP2 RAPSN RARB RASGEF1C RASL10B RAX RBBP4 RBM23 RBM25 RBM39 RCN1 RDH10 RDH5 RELCH REM2 RETNLB RFC2 RGS9BP RHBDD1 RIPOR1 RIT2 RMDN2 RNF169 RNF175 RNF182 RNF212B RNF223 ROBO2 RORB RPA3 RPEL1 RPGRIP1 RPL31 RPL34 RPL41 RPL7 RPS13 RPS14 RPS26 RPS27 RPS6 RPS6KL1 RPUSD1 RRAGC RREB1 RRP12 RSBN1 RSPH9 RSPO1 RSPO2 RSPO3 RTN1 RTN4 RUNX1 S100A2 S100P SACM1L SALL1 SAMD4B SARNP SART3 SC5D SCAF11 SCGB1D1 SCGB3A2 SCN9A SEC31B SELPLG SEMA6D SEMA7A SESN1 SF3B6 SFRP2 SFXN2 SFXN3 SHBG SHH SHROOM2 SIPA1L3 SIRT1 SIRT4 SIX4 SIX6 SLC12A4 SLC16A1 SLC16A5 SLC25A10 SLC25A12 SLC26A1 SLC26A4 SLC29A4 SLC39A1 SLC39A13 SLC39A9 SLC52A3 SLC68A1 SLC6A20 SLC7A6 SLC7A6OS SLC7A8 SLC9A5 SLIT1 SMAGP SMG7 SMIM47 SMPD2 SNAP91 SNRPA SNRPF SNUPN SNX3 SORL1 SORT1 SOX2 SOX5 SOX6 SP3 SPACDR SPATS2 SPC25 SPCS2 SPDYE3 SPI1 SPN SQOR SRBD1 SSH1 SSR1 SSTR3 SSTR5 ST7L ST8SIA6 STK39 STOML1 STOX2 STRA6 STRN STRN3 STX17 STX8 STXBP3 SUFU SULT6B1 SUN1 SYT6 TACO1 TAF13 TAF2 TAF6 TAFA3 TANC1 TANC2 TBC1D10A TBC1D32 TBCC TDRD1 TEAD3 TEX46 TFAP2D THAP11 THAP5 TIGD4 TIMM22 TLCD5 TLN1 TMED10 TMEM131 TMEM154 TMEM158 TMEM161B TMEM167B TMEM184A TMEM245 TMEM43 TMEM74 TMT1A TNFRSF10B TP53AIP1 TP53TG3 TPM3 TPPP3 TRAPPC6B TRAT1 TRDMT1 TRIM29 TRIM31 TRIM33 TRIM35 TRIM72 TRIM8 TRIP10 TRPM1 TSC22D2 TSC22D4 TSLIG1 TSNAXIP1 TSPAN11 TTK TUBG2 TUBGCP3 TULP1 TYMP TYR TYW3 UBL7 UBXN2A UFSP1 UGDH ULBP1 ULBP3 ULK3 UMAD1 UNG UPP2 UQCRH USP44 UTRN VAC14 VAX2 VGF VPS35L VRTN VWA5B2 WASHC2C WBP1 WBP11 WBP1L WDCP WDR19 WDR37 WDR72 WDR87 WFDC8 WFDC9 WNT16 WNT2B WNT4 WNT7B WRAP53 WT1 WWC1 XCR1 XIRP1 XPC XRRA1 YIF1B YLPM1 YTHDC2 ZAP70 ZC2HC1C ZC3H10 ZCWPW1 ZCWPW2 ZDHHC1 ZDHHC11B ZDHHC3 ZFAND2A ZKSCAN3 ZNF197 ZNF3 ZNF385D ZNF398 ZNF407 ZNF410 ZNF425 ZNF519 ZNF660 ZNF780A ZNF780B ZNF892 ZNHIT1
